Paper: PMC8247185
Source: Rummagene, which extracts columns of genes from supplementary tables. Genes are given as human symbols even where the study used another organism, and not in the table's order.

Column: 13148_2021_1115_MOESM3_ESM.docx-0-Shared_differentially_methylated_genes_n_72
Caption: differences between the treatment groups, except for a higher proportion of females in the ω-**3**  Additional file 3. Supplementary Appendix, including Figures S1-S12, Tables S3, S6-S11. Tables S1-S2 and S4-S5 are supplied separately as Additional files 1-2 and 3-4, respectively
Genes (31): CDH13, C1QL3, ZNF710, LAMC1, KRTAP12-3, MAGI2, S100P, WNK4, NTNG1, RFPL2, SLC1A7, MICAL3, UNC45A, CRTAC1, SYT17, OLFM1, PTPRN2, AGPAT3, MX2, PHF21A, KIF26B, RPS6KA2, LGR6, CD164, PKNOX2, CRISPLD2, CFAP46, MIB2, SLC35F3, FCRLB, PIEZO1

Column: 13148_2021_1115_MOESM3_ESM.docx-0-Shared_differentially_methylated_genes_n_72_1
Genes (32): HLA-B, NBL1, MRGPRF, MYOF, SCGB1A1, SYNPO2, REM2, RUNX3, SLC45A4, IQGAP1, CRX, DGKG, GRIK4, CDC42BPA, NPHP1, ZNF253, DEFB115, NAV2, SORCS1, ABI1, MCTP1, ZFR, GP6, PLA2G4C, HIVEP2, RFTN1, KCNG2, SORCS2, CSGALNACT1, ITGB7, CEACAM7, KDM5B

Column: 13148_2021_1115_MOESM3_ESM.docx-1-Module_genes_from_the_Lω_comparison
Genes (169): POLR1B, OS9, CDKN1A, RHOT1, HIVEP3, IST1, PHF21A, LOX, IL6, SLC44A2, GNB5, RTN4, NPFFR2, ATG5, SYK, MKLN1, KCNAB2, ARFGAP3, ATG4C, ELL, PIP5K1B, RUNX1, MAP4K3, ADA2, MRPS2, STX2, RPS25, CALCR, CDC23, WFS1, MRPL51, TANK, MRPL28, PAK1, S1PR3, TRPC6, CRNKL1, ITGAE, PDIA6, PDGFRA, BRD7, STK10, RARRES2, ATG101, EXOC6B, SKA2, RAB11FIP1, PGR, HTR2B, RAF1, EEF1A2, EPS15L1, BCL7A, FAM20C, ASAP2, RING1, MFGE8, HOXC4, PPP2R2C, ITGB5, LAMC1, SNAP23, TNF, PROK2, SDCBP, SCNN1A, ASB10, STX19, ADCY9, GALNT9, ACTN4, ERBB4, WNT3A, FYN, RB1, EED, LPAR1, PRKCA, CSGALNACT1, CLOCK, MYO5A, ADRB3, FGFR2, RELB, GRB2, RHOH, AKAP9, INSIG1, SALL4, NPAS2, HLA-DOB, SGIP1, AGO2, SEC22B, LTB4R2, GLI2, HNRNPM, CDH13, DSE, EPHA4, HOXB6, CPPED1, ALDH1A1, MUC17, CDH12, CHSY1, KIF25, UBE2I, PRKACB, MAP2K7, CREB1, PAK2, WDR33, KIF26B, CEACAM7, AKT3, AXIN1, PRTN3, TRAT1, BET1L, LTF, RHOJ, MEIS1, IDI1, ERCC4, EPHB3, NTNG1, GPR27, HLA-B, FAS, RCHY1, RUNX3, GALNT7, SLC2A3, ASAP1, INPP5A, PSCA, CYB5R3, CCL16, DDB2, CUL1, HTR3A, ATM, TP73, OPCML, FSHR, FBXL7, KIF16B, NSUN2, TNIK, PRICKLE1, GALNT13, GPR31, HMOX2, EIF3E, GP6, ITGA8, AP1M1, HLA-DRB1, DAB1, MAN2B1, CACNA1A, MDGA1, AGRN, CD47, CASP9, TMPRSS6, ITGB7, LDLRAP1

Column: 13148_2021_1115_MOESM3_ESM.docx-2-Module_genes_from_the_LP_comparison
Genes (100): CUX1, KCNQ1, HLA-B, NTM, LAMC1, THEMIS, HCRTR2, NCBP2, KDM2B, GALNT7, PRSS3, PRTN3, TNFRSF1A, WWTR1, SNRPB2, ADRB3, HOXA5, GALR1, SLC2A3, DNM3, RB1CC1, MKLN1, GRM5, GPC5, LY6K, PDIA6, GPR37, ENTPD3, CTTNBP2, TRPC6, CCL20, HLA-DPB1, GALNTL6, C2CD5, PHF21A, CD1A, KRT84, ADRA1A, EIF4E, TRAPPC9, CACNA2D3, RUNX3, CSNK2A1, ASAP1, RCHY1, CEACAM7, ADCY7, INSIG1, CSGALNACT1, IDO1, ITGA1, ITGB7, NTNG1, CDH13, GALNT9, GPR31, HLA-DQA1, USH2A, CACNA1A, PPARGC1A, PROK2, RTN4, CBFA2T3, PARP1, TMPRSS6, RHOH, CLDN15, MRPL48, PIK3R3, PRKCZ, CCNB1, WFS1, CYB5R3, AGTR1, FOLR1, ARSA, RAD51B, PSMA1, HTR2B, HLA-DMB, GRM7, CACNA1B, PRKAR1B, GNAI1, ITGB4, GPR183, CPS1, XYLT1, ROR2, CLOCK, RAB44, DSC3, KIF26B, KIF2A, STK10, ADCY9, ATP11A, ADAM22, MAPK11, GP6

Column: 13148_2021_1115_MOESM3_ESM.docx-3-Module_genes_from_the_Pω_comparison
Genes (87): CCNB1, ADGRV1, CDH12, PHF21A, PIGQ, GALNTL6, PPP2R5C, CD59, HDAC7, EXOC2, CAMK1G, COL4A2, FANCI, KCNQ1, CCL16, RUNX3, ALDH1A1, OS9, KCNAB1, PRKAG2, CDC26, FANCA, OAZ3, APC2, NOS3, CDH24, P2RY12, INPP5D, BIVM-ERCC5, CDKN1A, ITGB4, PDHX, CSGALNACT1, CPA1, EZH2, NTNG1, PSMD14, ADRA1A, HLA-G, CXXC1, OPCML, HLA-B, SPG7, GRIN2B, MEIS1, ROR2, KIF26B, HLA-C, ENTPD3, MYO5A, GRB2, S1PR3, CBFA2T3, LAMC1, LAMB2, TNFSF14, CELSR1, ESR1, LATS1, MAEA, SPTBN1, CHST11, GAD1, PAK2, COX6A2, PRKACB, KIF18B, CDH13, XYLT1, FAAP20, RPL27A, ATG101, TRIO, CYP51A1, COL18A1, CDKAL1, LIMD1, CEACAM7, TNFRSF1B, ATP8B4, CDH11, GULP1, GALNT13, ITGB7, DSC3, CACNG1, IGFBP7

Column: 13148_2021_1115_MOESM3_ESM.docx-4-Unnamed_0
Genes (58): WFS1, CDH12, MKLN1, CDH13, SLC2A3, PHF21A, CLOCK, PDIA6, ASAP1, ROR2, TMPRSS6, KCNQ1, MEIS1, GALNTL6, KIF26B, ALDH1A1, RHOH, ADRA1A, GRB2, PAK2, ADRB3, CSGALNACT1, GPR31, CYB5R3, HLA-B, ADCY9, GALNT7, GALNT13, ENTPD3, HTR2B, CEACAM7, PRKACB, PRTN3, RTN4, GALNT9, ITGB7, CDKN1A, OS9, OPCML, RCHY1, INSIG1, GP6, ATG101, ITGB4, CCNB1, XYLT1, CBFA2T3, S1PR3, PROK2, NTNG1, CACNA1A, CCL16, TRPC6, RUNX3, MYO5A, LAMC1, DSC3, STK10

Column: 13148_2021_1115_MOESM2_ESM.xlsx-Blad1-Differentially_methylated_genes
Caption: highest number of DMCs compared with the single active treatment groups (Lω: 1659, LP: 1**2**)  Additional file 2. Table S2. Table of differentially methylated genes (DMGs) with corresponding direction of methylation from the three treatment comparisons (Lω, LP and Pω). DMGs were defined as genes with at least one DMC, and the direction of methylation depended on the direction of methylation for all DMCs in the gene. Hypomethylation is defined as > -5% mean methylation difference (MMD), hypermethylation as > +5% MMD and mixed methylation genes contained DMCs of both directions. L – Lactobacillus reuteri, ω – ω-3 fatty acids, P – placebo
Genes (718): APBA2, SHF, ZFHX3, CPPED1, ERCC4, FAM50B, HOXB6, TMEM140, ZNF253, DSE, PTGS2, SORBS2, TAGLN, REX1BD, MDGA1, KRTAP12-3, SCN1A, H1-1, PCDHGA2, PAPSS1, WNT3A, CRPPA, YY1, MICOS10-NBL1, CD164, XRN1, ITGB5, PCDHB16, CDC42BPA, HDHD5, CFAP251, PROSER3, CDKN1C, CRX, DYNLT1, SPRYD4, CCNI, FBXL7, EPHA4, EED, CARMIL1, LTF, EXOC6B, CPT1C, NPAS2, GRB2, DDX39B, RUNX3, CD2AP, TTLL11, PDGFRA, ANGPT1, SMAGP, CDKN1A, TBC1D16, ATP11B, RD3L, CYB5R3, CHCT1, SLCO1C1, CREBRF, CNBD1, ERBB4, CDKAL1, GRB10, LPAR1, OR4K17, RNF11, LGR6, TNXB, TRIM8, SMARCAL1, RPS25, NAP1L5, HEXIM1, ENTREP2, OXR1, PKD1L2, A2ML1, ACTN4, SLC1A7, CARHSP1, P3H2, U2AF1, KCNG2, NDNF, TPRG1, SYTL1, GP6, FBXO47, AREL1, BRINP3, PI16, ADA2, MDN1, DCP1A, SYNPO2, ARHGAP26, RPH3AL, CCL16, FOXK1, FRA10AC1, PCDHB5, ARHGEF15, PRTG, ZMAT5, MEIS3, CADPS2, FCN1, CYP2D6, IL6, PRUNE2, CD47, CSGALNACT1, MAP6, AP1M1, GPR27, FSHR, MYOF, COL23A1, DIABLO, RUNX1, AGBL4, SLC2A3, NSUN2, PGR, CELF2, DAPK2, ABCC4, PHF21A, WDR1, TSPEAR, ADAMTS14, DIDO1, CCDC177, PREX2, PIEZO1, PROK2, GIMAP7, CDH12, ADAMTSL1, MEGF6, GTF2A2, AGO2, MRPL28, LIPF, TNIP3, OSBPL3, SCLY, RRBP1, CLIP2, CCDC33, UNC45A, RHOH, ARID3A, MRPS2, HOXC4, WFS1, COLEC11, KCNJ3, HMOX2, ANGPT4, NBL1, IDI1, MX2, FNDC1, CKS2, ZFR, PRDM16, SSB, UTP6, DGKD, POC1A, PELI2, MAB21L3, IBTK, HIVEP3, GNB5, ABI1, EIF4G2, FAM20C, BTBD2, PCDHA12, LDLRAP1, RASL12, MEIS1, LURAP1L, TBX1, FYTTD1, SVIL, FRMD3, PRKCA, SNAP23, SEC14L1, TRPC6, MTRFR, BET1L, MRTFB, MIB2, GPR31, TPD52, ADAP1, AHNAK, PNPLA5, SLC7A6, SKI, PTCH1, SYK, PIP5K1B, LARGE1, ST6GALNAC2, NR2C2, NPAS3, LHFPL4, ADPRHL1, MYH11, TRIP4, NUDT12, SHANK2, ALDH1A1, HIVEP2, RPUSD3, KLK4, CSMD1, KIRREL3, FYN, MBTD1, HLA-B, EXOC3L4, AGRN, PCDHB11, PCDHB7, LITAF, DEFB115, MYOM2, DNAJB6, DHRS1, DDX1, PLXDC2, TECPR2, SBK3, MS4A4A, SLC45A4, PLK2, COL9A1, ARID1B, HLA-DOB, MLLT1, ITPR1, TANK, VAMP5, NOD1, PCDHB6, TET2, ASB10, REM2, KLHL8, C12orf42, DNMBP, UBE2I, RAF1, CELF4, DNAH8, IST1, NOTCH1, CALCR, MACROD2, CADM1, PAK1, DUXA, SCGB1A1, ACP5, INSIG1, ECHDC3, IQCF2, YBEY, ARMH1, IRAG1, GLI2, KPNA4, SLC35F3, NEXN, ANTXR2, PRTN3, WDR27, IQGAP1, SORCS2, ADAMTS17, SYTL3, ADD3, CALHM6, DDB2, NPHP4, BCL7A, TMEM63B, FRMD4A, ATXN7L1, KDM5B, OPCML, SCNN1A, CNPY1, FUT8, TNIK, ZBTB38, HDIP1, ASAP2, STK40, PDE6B, GALNT7, HLA-DRB1, LOX, MRGPRF, MYO1F, CNNM1, GALP, MEF2A, MEOX1, SORCS1, CAMTA1, OLFM1, PRELID3B, SEPTIN5, BHLHE22, MFHAS1, CDC23, CREB1, SLC4A8, SETDB1, OR2B3, AGAP3, MYO1D, ST6GALNAC5, ATF7IP, KIF26B, MEGF10, ATIC, CDC42BPB, CFAP69, EIF4E3, TRPS1, SEMA6C, LECT2, HTR2B, KCNN4, RALGPS2, ADGRB1, WNT6, DSTN, TP73, SALL4, MARCHF1, SMAD7, AIG1, TRAK1, PCM1, ZNF710, KLHL29, SGCZ, ESPNL, UMODL1, SLCO6A1, TTC27, TLL2, WDR33, CORO2B, PGS1, CCDC197, CASP9, DDI2, MAP2K7, BAIAP2, BCL2L10, CD163L1, TTLL8, TSKU, TP53BP2, LY6G5C, THSD4, GRIK4, MATN4, TMEM163, EIF4G3, VAT1L, PPP1R18, SHROOM3, KRTAP12-4, JPH1, CRNKL1, MROH1, PRR5L, TNF, QPRT, NPFFR2, ITGA8, GALNT13, ADCY9, S100P, RDH13, ZCCHC14, TGFB1I1, IL4R, MAP3K7CL, BMPR1B, SERINC5, PCDHB3, ARHGAP21, SNAP47, LSP1, SRRM4, PPFIA4, MFGE8, RAB11FIP1, ITGAE, TBATA, FRMD6, RELB, NEDD9, OS9, SPATA13, ANP32E, GARRE1, ZNF423, FEZ1, MAGI2, SLC25A44, OR5F1, CRABP1, RFTN1, WNK4, ESRP1, PPP2R2C, CARD8, GALNT9, ANKRD33B, SGIP1, PALM2AKAP2, DGKG, ZNF580, OR6B1, PCDHGC3, DIP2C, DCAF6, PLEKHG1, ACER3, BBS9, AKAP9, ACTN2, HMSD, NCALD, CFAP299, ICA1L, ODF2L, PAX7, IL37, SLC43A2, MAGI3, CISH, RHOT1, TULP4, TBCD, SMC2, SELENOK, TENM3, USP24, ANKRD45, TTC23, GORAB, TUSC3, WDR72, ADGRL3, ADRB3, NPHP1, ZNF765, ATG101, SLC39A4, ANKRD28, CRYL1, BRD7, DUSP14, TFAP4, GP1BB, SLC25A21, MICAL3, RAB31, PSCA, NXPH4, CDH13, TBX10, UTP4, RHOJ, TBC1D14, CHL1, ABCC12, SEZ6L, CRISPLD2, PRICKLE1, CDC50B, SLC30A5, TMPRSS6, EIF3E, LRP12, CUL1, UBE3D, TACSTD2, MPDZ, S1PR3, ZNF132, RTN4, SEC22B, PLA2G4C, AUTS2, ASAP1, PCCA, AGBL3, PDPK1, GABRB3, TFDP2, ATG4C, SHCBP1L, EIF5A2, URB1, SLC44A2, MRPL51, WFIKKN2, GLRX3, RFPL2, SEMA4D, SLC25A26, RING1, FARP2, SSBP2, ATG5, RPS6KA2, FCRLB, ZNF264, AXIN1, KLHDC8A, RB1, PCDH9, THRA, STX19, MUC17, SLITRK5, MYT1, TNFSF18, TNRC6C, ZNF12, CPEB3, TDRD9, HPS5, FOXP1, PAK2, FGFR2, DLGAP4, EYA1, MTCL3, SEL1L2, AKNAD1, TCERG1L, PYCR3, MAP2K1, DLL3, EPHB2, STK10, MIPEP, CPE, DPP10, CC2D2A, SPMIP8, EPHB3, NAV2, CEACAM7, GABPA, MAP2K5, ZBTB20, CACNA1A, KCNAB2, ARL5B, GCOM1, HOXA2, TMEM263, ODAD2, KLHL1, MAPK4, FAM53A, ZDHHC23, MAP4K3, POLR1B, SLC38A12, TRIM27, NTNG1, ADARB2, PCDHA2, HTR3A, DPPA5, MYO5A, GSTM4, LTB4R2, CALN1, ATM, MKLN1, SKA2, GFOD1, MIPOL1, DENND3, HOXD10, PARP11, LRRN2, TPM1, PKNOX2, ZSCAN1, ATP6V1B1, NEU4, LRRK1, RPH3A, DYRK2, SMTNL2, PTPRD, KIF16B, PPP3CA, WNK2, WDR37, ELL, CDH22, SLC28A1, NCR3LG1, PDE10A, DHX35, INPP5A, RALYL, RESF1, TRAT1, CLOCK, L1TD1, MAP7, ORC5, VWA3B, AGPAT3, ANKS1A, ANKFN1, VPS45, FLT3, MYO5B, ZBBX, DTNBP1, CHSY1, SYT17, ZBTB18, DNHD1, EPS15L1, GLB1L, EEF1A2, OR5W2, ERI3, ENPP6, ZNF709, GADD45B, SMTNL1, ARFGAP3, OR4C6, AGAP1, NR2F1, DARS1, RNF213, LARP1B, PRKACB, PIWIL1, SMC4, RCHY1, MBOAT1, CRTAM, MAN2B1, STX2, ST14, SMR3A, SPINT2, AKT3, BBS1, PRKCE, CFAP61, EVA1C, SIM2, C1QL3, HNRNPM, ISM1, CRTAC1, KIF25, MGAT1, PDIA6, ARHGEF10, RARRES2, ABLIM3, AZI2, SDCBP, LAMC1, DAB1, PCDHGA1, HOXA10, MBP, PPP1R1B, FERRY3, PTPRN2, MCTP1, GPATCH2L, VPS13B, ITGB7, KCTD11, EYA4, ADGRB3, MBIP, FMNL2, CFAP46, TTLL13, FAS, AKAP13, SP100, SLIT3, ZFHX4

Column: 13148_2021_1115_MOESM2_ESM.xlsx-Blad1-Unnamed_2
Genes (537): GNAI1, PAXBP1, TOGARAM2, CPS1, PRKCZ, SLC16A12, CRTAC1, SMAD3, CACNA1B, ROR2, NTM, APOLD1, MYOF, EPHA4, HLA-B, PLEKHG1, ABI3BP, IRAG1, CNST, SLC14A2, ST8SIA4, CDC42BPA, MRGPRF, ADAMTSL2, DPEP1, HTR2B, CRIM1, TNFRSF10A, CLDN15, SLC1A7, NTNG1, MIB1, BLTP1, RPUSD2, CD164, KRTAP12-3, KDM2B, LGR6, GALNT9, NBL1, CHST4, DPP10, TAPBPL, ATP13A3, AHDC1, RABGAP1L, OR8J3, CAPN11, LANCL2, NAF1, DEFB116, SPRY2, SLC35F3, HDIP1, CYB5R3, ZNF804B, HPS5, SCGB1A1, SACK1E, ZFPM2, GINS2, TRPC4, CD1A, SIN3B, UTRN, DOC2B, HLA-DPB1, MRGPRE, F13B, S100P, GRM5, NCALD, EYA4, TEX264, EIF4E, RALYL, NAV3, CPE, ITM2C, NAALADL2, RNF138, MEGF6, AHI1, SOX30, AKAP13, NMT2, ITGB4, SEPTIN11, NEK11, RUNX3, TMEM100, WWC1, TGM7, ACP5, GORAB, SLC35G4, ABI1, LY6K, SCML4, PPP2R2C, PDIA6, SH3BP5, SYT17, PXDNL, FAM234B, DNAH7, MACROD2, ZCCHC7, AREL1, FAM171A1, TGFBRAP1, FER, PCDHA2, SMPDL3B, PTPRN2, ARHGAP21, ADCY9, GALNTL6, KLHL21, ASB6, TDRD3, MYO1D, GPATCH2L, SESN1, RHOBTB3, SLC45A4, HSPA4L, GALNT7, ZFAND6, RPS6KA2, PALM2AKAP2, AGPAT3, RADIL, KCNN4, FHL2, HLA-DQA1, LMX1B, ATP11A, FGF4, PTPRG, EOMES, DGKG, PRSS3, FECH, PDGFC, PRAMEF1, MCU, PPT2, FSIP2, PRKD3, NSMCE2, ZNF536, SLC17A1, C1orf198, RREB1, GLRX3, HLA-DMB, CLOCK, CCDC180, SLC20A1, MIB2, BAIAP2L1, LRCH1, GALNT17, FGFR1, MX1, SMOC1, ACTN2, FOLR1, RBMS3, DEFB115, BIK, METTL27, IKZF1, PCDHA6, ARHGEF12, TRIM6, FAM107B, MEFV, PCDHB6, IQCF2, KIF26B, CCNI, USP22, RAD51B, ADGRL3, IGSF21, KCNMA1, DEFB126, DYRK2, USP24, GPR37, CDH13, CFAP107, GTF2A2, DPPA5, RTN4, TBC1D12, XYLT1, CNTN1, FEZ1, LRRN2, NXN, ZBBX, TMPRSS6, ARHGEF16, UGT2A2, PCM1, ANKRD10, PHF20L1, MRPL48, PLPP6, SLC30A9, EPHB3, DTNA, SYNPO2, GNMT, SLC28A1, C11orf91, SLC25A44, SH2D4B, TSKU, COG5, SP140, MAGI1, GPR31, TWSG1, PARD3, NT5C3A, MBP, WFS1, KRT84, ZNF232, GPR183, SORCS2, DSC3, ACIN1, PLA2G4C, P4HA2, C1QL3, KCNG2, PPARGC1A, SPDL1, CUX1, DNAH9, ATP1B3, REM2, FAM171A2, MKLN1, CTTNBP2, CADPS2, RHOH, TRIM67, DNM3, MARCHF11, PHF21A, KCNS3, CBFA2T3, LRRC27, MX2, HOXA5, PEX14, ASTN2, PCDH20, DOCK6, IQCK, GALR1, NPHP1, IBA57, MCUB, USH2A, LMF1, GSTM4, TMEM63B, DLC1, ACAP2, RBFA, PIP4K2A, CDC50B, MBOAT2, PCDHA12, SLC41A3, MAGI2, COBLL1, NLK, C14orf180, LRP2, HNF4G, EGFL8, SCN9A, QKI, ANKRD45, RBM19, KCNJ5, ITGA1, ARHGAP29, AGBL3, BAG2, MAP2, CYP7B1, ZNF556, NAA16, MIPEP, PTPRR, CCL20, DOP1B, PTCH1, LRP12, UBOX5, TEX29, OTOP3, ENTPD3, CELF4, MYRFL, ADARB2, ANKS1B, FOSB, ASCL2, THSD7A, ECEL1, PCDHGA4, PCDHGC3, ANO9, SPEF2, ABLIM3, SAMD3, ADCK2, SYBU, MAPK11, GDF5, UTP25, DEFB119, UNC45A, OR4K17, ADGRL2, EIF2AK4, CFAP45, CCDC33, ENPP6, H3C6, SHROOM3, TNFAIP8, KDM5B, CACNA2D3, GABRB3, USP13, PRTN3, ARHGEF10, RB1CC1, ATF7IP, RAB44, SUSD6, MICB, ICA1L, C2CD5, KCNJ3, CHL1, CHLSN, TNFRSF1A, BCAT1, PARP11, C1orf35, KCNB2, FGD4, GFRA1, CEP57L1, BRF2, GPC5, ANO4, TEAD1, THEMIS, ADCY7, MS4A4A, ZNF253, PRKAR1B, ARSA, ADGRB1, SLFN5, SULT2B1, ANKRD11, VAT1L, IDO1, FILIP1, TLE6, PIEZO1, ITGB7, ZNF710, CPXM2, GRIK4, RGS7, OLFM1, ZNF366, CLMP, USP35, UBR3, COMP, INSIG1, BRINP3, ASAP1, SNRPB2, FCRLB, TRIM27, FBXO17, TMEM63C, TRHDE, SSR3, FGFR2, RFTN1, SPPL3, INO80, CRX, ADRB3, PPP4R2, PSMA1, TGFBR2, URGCP-MRPS24, ADRA1A, AFF1, SCUBE2, STIL, CFAP44, RXRA, GOPC, CCDC50, A2ML1, KCNQ1, NEBL, NCR3LG1, CSNK2A1, SDK1, RASSF9, NAV2, CEACAM7, CCNB1, TDRD9, BMP2K, CSGALNACT1, KCNIP4, ZSCAN26, COX7A1, SLC2A3, NBEA, MAN1A2, ATP8A2, GFI1, RFX4, SMC4, KIF2A, SORCS1, SH3BP4, PYDC2, DLGAP1, CFAP46, PYCR3, CRISPLD2, RCHY1, USP38, PCMT1, SH3BP2, GLRA3, FBLN7, NCBP2, GALNT2, SENP7, CRISP1, RFPL2, TRPC6, RAP1GAP, PKHD1, PIK3R3, AGTR1, AKNAD1, CGREF1, TRPM4, PCDHGB3, SLC36A4, STK10, WNK4, DEFB118, USP44, PCDHGA2, LAMC1, XRN1, ADAM22, FOXK1, IFI44L, IL6ST, FBXL18, MCTP1, CTNND2, MYO16, MYOM1, CNTNAP2, CACNA1A, NR2C2, SIVA1, ARPC1B, FSIP1, DPEP3, VPS45, OR2J3, CLVS1, IQGAP1, PCDHB5, SP6, HCRTR2, KHDC3L, RNF6, KLHL1, PALLD, ARID3A, DEFB121, SCN4B, PARP1, GRM7, PKNOX2, GIMAP5, HIVEP2, CRTC1, PDE8A, TRAPPC9, MICAL3, OR6M1, KCNG3, WWTR1, TENM3, USP18, ZFR, PROK2, LRRN4, ANO1, RAI1, CCDC196, SLC25A21, TTC23, MEGF11, GP6

Column: 13148_2021_1115_MOESM2_ESM.xlsx-Blad1-Unnamed_4
Genes (433): PXK, SPTBN1, CAPN5, PAK2, DEFB119, CTNND2, KDM5B, MTMR7, ADAMTS12, OR4L1, IFT81, GABRA4, PNOC, EZH2, WDR27, ZNF253, WDR97, MUC5B, APC2, CD59, RFTN1, WDR76, RASGEF1C, RUNX3, TNFSF14, CHST11, PPP1R3G, SBK2, CDH12, ZCCHC7, CTBP2, MRGPRF, RAI1, CYP4Z1, DOP1A, ISG20, UBE2E3, PGS1, RNF151, EDN2, RAB3C, SACK1A, CKS2, UMODL1, RNPC3, LRAT, KIF18B, CXXC1, CRISPLD2, COX6A2, FANCA, INPP5D, RFT1, LRRTM4, GALNTL6, PRKAG2, MX2, ACTL6A, TBC1D4, SLC30A5, PHF21A, RMDN2, REXO1, HIVEP2, KHDC4, MICAL3, ALOX12, SULT1B1, NBL1, TTLL8, DGKG, MATN4, CDH13, SLC22A9, CPA1, PP2D1, TMEM168, HECW2, DHX40, SORCS2, FSTL5, GP6, SMC2, HLA-G, EXOC3L4, CHST8, TAX1BP1, CDKAL1, MS4A5, ZFYVE28, CHD9, CHST2, KCNG2, DNAJC18, CDKN1A, NPHP1, RGS6, HIBADH, ST3GAL5, PTPRD, PRKCH, ZNF276, IMPG1, CCNB1, RBFOX3, UHMK1, PTPRN2, PPDPF, MAP3K7CL, ESPNL, LATS1, DMBX1, STAP2, CYP51A1, AKNA, FANCI, DR1, HOXA13, ZFP90, TTC34, MYO5B, LGR6, CYRIB, TSGA10, HLA-B, PSKH2, DLX4, PIEZO1, TNXB, DNAJC12, ABCG2, TSPAN5, RFPL2, MAP3K9, CST6, DSC3, COL18A1, EXOG, LIMD1, PTPRG, SYNPO2, YWHAE, IGFBP7, CLYBL, MAPK4, CEACAM7, SLC35F3, TIGIT, RAI14, ZFR, LRP11, YOD1, OS9, ADGRV1, ZYG11A, TRIM31, APOD, PCDH9, BIVM-ERCC5, CARF, S100P, REM2, CCL16, TBC1D32, KLK4, ABI1, CDH24, OVCA2, PRKACB, IQGAP1, MEX3B, CPAMD8, CPPED1, COL4A2, SPINK4, DUSP3, USP47, PPP2R5C, CFAP46, CDPF1, DST, DCLK1, WNK4, HMSD, GCOM1, GALNT2, YEATS2, TXNL1, PANX2, SAMD12, RPL27A, MT1M, FAM111A, GAD1, DHRS3, HYDIN, SLC6A3, ESR1, CCDC177, STON1-GTF2A1L, PAX7, KLK15, OLFM1, CCDC42, PIWIL1, TFDP1, STT3B, TOM1L1, EXOC2, KLHL28, ARHGAP25, PABPC3, CAMK1G, MTRES1, IFT140, SLC14A2, PTP4A1, PSMD14, PDHX, S1PR3, RAB22A, TACC1, CRX, BRSK2, MMP10, FREM3, CCDC88A, SIPA1L1, SCGB1A1, PKIB, CDC42BPA, ODF2L, GRB2, ODAM, ADARB1, ERICH5, KIF26B, TRIO, DLL3, DUS1L, SYT17, ZNF541, BRPF3, SLC1A3, SCGN, ZNF488, SLC15A1, TTC27, NAV2, MIB2, CACNG1, ATF5, KLK8, SORCS1, CRPPA, PIGQ, DTNBP1, SLN, TRPC4, PCMTD1, C14orf180, LAMC1, ZNF611, BCL2L10, B4GALT5, NOL11, NRROS, PDSS1, KCNS3, CYP2E1, HDAC7, CD164, MYOF, SPG7, TBC1D12, EVI5L, CER1, FUT8, KCNAB1, MIPOL1, FAM107B, SRRM4, NXN, ENOX1, SMAD7, GULP1, FAAP20, ROR2, GALNT13, GLI4, PI16, PPARD, KRTAP12-3, PDZD2, ADAMTS14, ADIPOR2, ZNF804B, RARRES2, PLEC, OPCML, EIF4E1B, CFAP69, ALDH1A1, FCRLB, SP140L, ENTPD3, MAP6D1, EPHA5, COTL1, DUSP14, WWOX, PDZRN3, WDR45B, OTOP3, SLC1A7, TRIM67, ADAMTS17, SLC45A4, CACHD1, PKNOX2, SLC7A8, LRRN4, RBM26, MAEA, PDE4B, FLT1, AFDN, P2RY12, PTPRR, RBFA, PLA2G4C, FBXO47, ITGB7, TGFBRAP1, MSX1, CDH11, ISM1, C12orf42, SGMS1, CTTNBP2, GRIK4, CDC26, NOS3, MAGI2, SUN5, CSGALNACT1, LARGE1, RGMA, PDE8A, TTC9, CRTAC1, ZFAND6, CELSR1, USP44, FECH, MLIP, C2CD4A, LAMB2, DAPK2, MRTFB, ELF3, DAPP1, XPR1, ZNF710, XYLT1, HLA-C, FILIP1, TNFRSF1B, SAXO6, LPCAT1, AGPAT3, PPWD1, DNAH5, CCDC40, TMEM150C, STRBP, GRIN2B, PCDHB4, TCP11, KCNQ1, BRF2, MYO5A, MGAT4C, R3HDM1, MAGI1, FMN2, FRA10AC1, PHF14, BMP1, DNAH9, ATG101, MBIP, KREMEN1, UTP23, RIN3, ARHGAP28, UNC45A, SDK1, GABPA, ABCC4, ADRA1A, LMX1B, CBFA2T3, TCN2, PALLD, MMP17, DEFB115, SLC35E4, MCUB, MEGF10, SEPTIN11, KANK4, RPS6KA2, ITGB4, ZNF664, MYRIP, PRDM16, KLK9, TULP4, ZSCAN26, LRRC4B, CHRNA4, NTNG1, MT1G, NPAS3, ATP8B4, ARID1B, OAZ3, PNPLA6, MEIS1, MCTP1, C1QL3, TATDN1
